Paper: PMC9163145 (part 2 of 3)
Source: Rummagene, which extracts columns of genes from supplementary tables. Genes are given as human symbols even where the study used another organism, and not in the table's order.

Column: mmc2.xlsx-matrix_fib_1-FHIT
Caption: See also **Table S1**  Table S1. Severe-COVID-19-associated genes identified by RefMap, related to Figure 2
Genes (357): PRKDC, GHR, PTH1R, ADAMTS12, AOX1, BRD1, ROCK2, RGCC, MITF, PDLIM7, USP36, CTNNA1, NAV1, PRKCE, TRIOBP, MAP3K1, MTMR3, TRAPPC9, EDIL3, LDLRAP1, HDAC4, MCOLN2, AFAP1, MME, NRP2, CROCC, ABHD2, AKAP13, SPON1, CEP112, PICALM, GLG1, KREMEN1, ATP11A, RAI14, KANSL1, MYLK, SCARF2, IL6ST, HSDL2, FGFR1, USP34, MYO1E, PDZD2, ZNF521, KCNQ5, FAT4, ADRA1A, ASAP1, PIP5K1A, YTHDF3, PLXND1, ROBO1, ANGPT1, RYR2, STK10, PISD, ABCA10, SLC9A9, TEX2, XRN1, VWA8, NDST1, COPB2, RB1CC1, CAB39L, PPP6R2, FRMD4B, CDH11, ST8SIA1, JARID2, SECISBP2L, ITPR2, TRIO, ETV1, GGA1, EP300, SREBF2, AGO2, FCHSD2, ATP13A3, MSL1, RSRC1, ELP4, ZFR, PDLIM3, MED15, ARHGAP26, FAM13A, SLC35F5, PPIL2, MCPH1, PID1, RAB1A, PCCA, SLC25A25, SLC20A2, NCKAP5, CCDC88A, HPCAL1, SNX13, NAV3, PBRM1, CACNA1D, HTT, PXK, PAG1, PIGL, CERS6, DNAJB6, FBXL20, IL1RAP, CENPC, PLXNA2, EWSR1, LSAMP, CUX1, PRRC2B, MCTP2, LIMK2, VEGFA, GLIS3, MFHAS1, PUM2, SLIT3, LPP, GPX3, ITSN1, PNPLA8, ZC2HC1A, CASC3, MBNL2, UBE2L3, TRAM2, RBM33, GALK2, CTIF, ZBTB20, CABIN1, CCDC91, CYB5A, PPP4R2, PLEKHH2, NAMPT, AEBP2, RARS2, COLGALT2, OXR1, UBXN4, FAF2, ARHGAP15, PER1, SYN3, LIMA1, TCF4, CHD2, CES1, FKBP5, L3MBTL4, COMT, TOM1, RAB31, INTS12, CFLAR, TNFAIP8, ATAD2B, PACSIN2, SNX1, MAGI1, ZHX2, FILIP1L, CYTH1, ABCA8, KLHL29, TNRC6B, GXYLT2, TBC1D2B, OBSL1, NISCH, FBLN1, KDM3B, ACYP2, ABI3BP, ADAMTS17, MTSS1, ZNF277, SIL1, RAB6A, CPQ, MICAL3, COL4A1, DDX46, HGSNAT, ZBTB38, ANAPC1, MEF2A, ATXN7L1, BCL2L13, SYNCRIP, ATXN2, NEK7, SULF1, SVEP1, MRTFA, ARFGAP3, ANKRD44, ERC1, RNF19A, TCF12, LAMB1, PIK3R1, KLF13, MAST4, NCALD, CSNK1A1, STK24, ZRANB2, SLC8A1, MYO1B, PDE8A, CAPZB, PCMTD1, VAV2, STK3, SH3RF3, PDIA5, PRPF40A, NFASC, ASPH, ATG7, PRKAG2, COL23A1, MAPK6, DLGAP1, FNDC3A, COL6A6, IGF1R, SUN2, VGLL4, UNKL, AOPEP, ST3GAL1, MORF4L1, ZBTB7C, NCOA2, KATNBL1, CMSS1, ORC3, HLA-A, PTBP2, HIVEP3, LARS1, THSD4, NEGR1, COL27A1, PRR14L, PTPRG, CRTC3, PI4KA, FOXP1, PLXNB2, DIP2B, FBXW8, SMAD3, MECOM, TTC28, PLOD2, CAPN2, TRPC4, MACF1, CACNA2D3, ANXA4, RHOA, RBFOX2, DDX42, SPTBN1, CECR2, FNDC3B, GNA14, PDE3A, DGCR2, CTSB, PARVA, TRABD, FN1, ZNF638, ATR, ATXN10, SNED1, BCAS3, RFTN2, MED13L, ARHGEF26, CACNA1C, LRIG1, PHLDB1, RBM6, IL16, SORBS3, TCERG1, CADM2, SLCO3A1, NSMCE2, CCN4, MSRA, DMXL2, DOCK5, TNIK, ROBO2, CAST, CACNA2D1, FARP1, INTS10, ELMO1, EIF3E, DDX17, KSR1, CLIP1, RB1, WWP1, ATP2B4, FBN1, KCNS3, LPAR1, ATP8B2, BBX, PPM1B, CDC27, TTC7A, CDC14A, RNF130, NDUFS4, MYO10, PTK2, EXT1, CBLB, MAN1C1, PDZRN3, SGCD, PPARA, VPS13B, TIMP3, ADAM9, SMARCD2, AAK1, RNF185, GALNT10, TIMP2, MAN1A1, SBF2, PGS1, HDAC7, RBMS3, ILRUN, MYH9, UBE2E1, TBC1D22A

Column: mmc2.xlsx-matrix_fib_2-AGL
Caption: See also **Table S1**  Table S1. Severe-COVID-19-associated genes identified by RefMap, related to Figure 2
Genes (323): KIAA0825, TENM2, MKNK1, EEPD1, SAMD11, GLIS3, LPP, SLC25A37, STK3, NISCH, KREMEN1, DIP2B, MSL1, UBXN4, CTSB, ATXN7L1, LARP1, CACNA2D3, ACYP2, RARS2, MAN1C1, IGF1R, SPON1, AKAP13, KSR1, USP34, TCF4, ATP8B2, AFAP1, HDAC7, TBK1, ZNF704, VGLL4, PIK3R1, PNPLA8, MYO1E, TRPC1, SYNCRIP, CEP112, ASPH, ZNF516, KLHDC10, RFC3, SLCO3A1, TCERG1, CRTC3, PLEKHA2, GALK2, PLOD2, ARFGAP3, VAV2, PDLIM7, NAV3, FARP1, DLC1, CFDP1, TXNRD1, CABIN1, MN1, LTBR, SNED1, CHD3, PIGL, ST3GAL1, KLHL29, MAGI2, GRB10, BBX, CACNA1D, FAM13A, CACNA1C, MFSD1, ARHGEF3, CEP63, CORO1C, KATNBL1, MED13L, SBF2, TRIOBP, RNF130, CTDSPL, PLCL1, PPP4R2, HOXA3, PDZD2, ITSN1, RGMA, CMSS1, PPP3CC, WWP1, IFNGR2, LARS1, TTC7A, GGT5, USP36, RBM6, FBXO7, RSRC1, SNX13, IL1RAP, SNX1, MAP2K1, DEPTOR, PRR14L, IGF1, PID1, ZNF385B, PAMR1, AOPEP, EWSR1, PRKAG2, HGSNAT, CYP1B1, ATG7, ABI3BP, AUTS2, GK5, FNDC3A, TDRD3, ARL15, SDCBP, CCDC80, NEGR1, SDC2, HDAC4, AOX1, EFHC1, DENND6A, OPA1, SPIDR, LIMA1, TIMP3, COL4A3, PDE3A, UBE2E3, SCARA5, TTC28, GCC2, SECISBP2L, RORA, EIF3E, FBRSL1, METTL8, MACF1, AGO2, SLC20A2, SUN2, UBE2E1, IL16, TBC1D2B, ROCK2, FCHSD2, MYH9, KDM3B, DPH6, MTSS1, SIL1, CDC27, PTK2, FBLN1, MITF, CENPC, PIAS1, CUX1, PXK, GXYLT2, TRIO, FMNL2, CHD2, ARB2A, MED15, PCCA, ALDH1A2, PTPRM, PCMTD1, CLINT1, PLCL2, ST3GAL5, SLC9A9, CGNL1, SMAD6, SPOCK1, SLC2A3, IL6ST, HTT, CDC14A, TNRC6B, PARP8, NDUFS4, KIAA0930, COBLL1, ANAPC1, FBXL20, GLG1, SKIL, PIGN, LPAR1, XRN1, FNDC3B, ARHGAP15, AHDC1, ZC3H7B, MEF2A, APOL3, YPEL2, ZNF521, CAMK2D, MICAL3, LSAMP, CACNA2D1, NSMCE2, CBLB, ANKS1B, HLA-A, WNT5B, VEGFA, MBNL2, CCDC91, TRAM2, PPM1B, PAM, ANKRD44, ENTPD4, PI4KA, PRPF40A, MAST4, GPX3, ABCA10, CSGALNACT1, TACC1, JADE1, SNAP23, FGFR1, PTBP2, ERGIC1, KANSL1, ERBB4, INTS10, FBXO28, DDX42, SPTBN1, CTIF, DCLK1, GREB1, BCL2L13, DDX46, MRTFA, SH3RF3, RNF19A, SLIT3, CAB39L, ZBTB7C, ITGA5, SLC35F5, BCR, DIAPH1, APP, TRABD, GLT8D2, ADAM9, FBXW8, MTMR3, RBMS3, SMAD3, TPST1, FBXL17, HMGXB3, KLF13, ATR, MCPH1, GPRC5A, ZBTB20, PLXNB1, FHIT, ATXN10, CTNNA1, RB1, CDK5RAP2, PTPRG, CPQ, NFIB, RNF145, NCOA2, SLC25A26, STAU2, GOLPH3, FKBP5, ZFR, PARVA, RBFOX2, PRKDC, ZHX2, DDX17, OXR1, EP300, RBM33, NAMPT, PPP6R2, TFDP2, RAB6A, ZNRF3, SYN3, CASC3, COPB2, TGFBR3, SREBF2, ABCA8, KDM4C, ZNF280D, PLXNA2, GAB1, CYTH1, FBN1, PRRC2B, BRD1, ELMO1, PICALM, RHOA, ATP2B4, ARAP1, RPS27L, ZNF638, TBC1D22A

Column: mmc2.xlsx-myofib-EP300
Caption: See also **Table S1**  Table S1. Severe-COVID-19-associated genes identified by RefMap, related to Figure 2
Genes (282): BRD1, ZNF423, KANSL1, PCCA, TFDP2, FBRSL1, PREX2, RSPO2, HTT, MED15, FOXP1, DAPK1, CBL, IGF1R, NTM, GTF2A2, CORO1C, HLA-A, DPH2, WWC1, ZFAT, RBMS3, ROCK2, TRIOBP, NAMPT, CYTH1, FBLN1, LIF, ATXN7L1, COLGALT2, ARHGAP26, ATG7, PRKDC, RBM33, JOSD1, ABHD2, PIGL, INTS10, SYNJ2, DDX42, SNED1, RSRC1, ARL15, RUVBL1, BTBD1, PI4KA, GNPAT, ZNF385B, MTMR3, ARFGEF1, USP36, TRMU, NOL10, ZNF704, PAG1, ANAPC1, AHDC1, SIL1, CROCC, KCNQ4, RNF185, HDAC10, DGCR8, ZHX2, TIMP3, CABIN1, SMARCD2, TEX14, HOMER2, PCOLCE, SECISBP2L, TUBGCP6, CMC2, EFCAB6, MYH9, PHLDB1, ERGIC1, COL27A1, FBN1, SPON1, LACTB, SURF6, STK3, CHD3, TBC1D22A, HDAC7, MATN2, ZBTB20, MON1A, TRPS1, YPEL2, PLCL1, CBX6, ADAMTS17, ADAMTSL1, PRKCE, UBE2E1, DMXL2, ANKRD11, TRAM2, PARVA, PTPRD, FGF10, ZFYVE28, PPARA, GLIS3, SLC9A9, TNRC6B, CAMK2D, RARS2, SLC35A1, CGNL1, SHISA5, MCM6, ST13, GGT5, TRAPPC11, ANXA5, SCARA5, PIK3IP1, FAF2, ZBTB38, ANKRD44, PTP4A3, NISCH, LIMA1, CSMD1, KLHL29, PIK3R1, COL14A1, RPP25, RPS27L, HIVEP3, KIAA0825, PLEC, PES1, INTS8, ZCCHC2, RORA, SNX33, SLFN5, ARHGAP15, FAM13A, LPGAT1, LAMB1, MSI2, VWA8, MYO10, RB1, GPC1, MAST4, AOPEP, VGLL4, ATR, FKBP5, PPIL2, PDE4D, ATXN10, ABI3BP, DGKD, TGOLN2, TLE4, MAGI1, TCERG1, BBX, CCN4, DDX46, TPST2, UBXN7, NFIB, MAP2K1, LRIG1, CHD2, SEMA4B, PISD, PLXNA2, IFNGR2, NSMCE2, SYNCRIP, SPTBN1, DDX17, RNF19A, SHANK3, FAM53C, AGAP1, TATDN1, TGFBR3, STAG3, MAPK12, ARFGAP3, CACNA1C, PDE3A, PLCL2, TRMT2A, FAT4, ELMO1, TPST1, MFSD1, MFHAS1, XXYLT1, OCA2, CPQ, ST6GAL1, PGS1, IQSEC1, SPIDR, RPL3, SLC25A1, DDB2, OPA1, TBC1D2B, MITF, CAPZB, CHD7, COBLL1, PTH1R, ITSN1, RALGPS1, IL16, FCHSD2, PRDM16, LZTR1, CASC3, CLDN5, SERF2, PRRC2B, DRG1, PICALM, DIAPH1, KCNB2, KCNS3, FDFT1, PPP6R2, AKAP13, XRN1, RNPEP, LPAR1, ARAP1, MCPH1, RASSF3, PITPNB, EWSR1, CERS6, GSDMD, ATP8B2, SAMD11, CD9, FYCO1, ATP13A3, AFAP1, LMOD1, PLXNB1, ARHGEF3, EEPD1, PPM1B, HMGXB3, AOX1, RBM6, TNFAIP8, TTC28, EXT1, TOM1, ANAPC13, SREBF2, CBLB, MTSS1, ETV1, NSD1, CACNA1D, AGL, CRTC3, WWP1, PTPRF, DOCK5, NRP2, GREB1L, NAV1, SMAD6, OBSL1, SORBS3, ADAM9, PRR14L

Column: mmc2.xlsx-PNEC-TIMP3
Caption: See also **Table S1**  Table S1. Severe-COVID-19-associated genes identified by RefMap, related to Figure 2
Genes (108): RPS27L, FAM53C, PIGL, FMN1, TRABD, DZIP1L, HDAC7, PPM1B, ZNF638, PARVB, NAV3, ITGA1, TEF, GAS2, ATP8A2, ANAPC1, ETV1, TOX, PTP4A3, PTDSS1, TTC13, MTMR3, EIF4ENIF1, OBSL1, BBX, DOCK9, MGAT3, ACOXL, TBC1D9B, CBY1, MYH9, TCERG1, FKBP5, DCLK1, IGF1R, CDC14A, RFC3, EEPD1, SLC25A17, ESYT3, BRD1, RAI14, XRCC6, SYN3, TLE4, ACYP2, XRN1, GK5, CLK3, SPIDR, TBC1D22A, UBXN4, SNRPN, SLC25A25, FYTTD1, TNRC6B, CENPC, ARHGEF3, MSL1, ZNRF3, PPP2R2B, SDK1, GADD45G, PPP6R2, NCOA2, ATG4C, UBXN11, IVD, MTMR9, INTS8, NKAIN2, BCL2L13, METTL25, MTUS2, DIAPH1, HSCB, ASPHD2, RBM6, DDX17, EPHB1, POT1, PPIL2, ZNF692, RAB6A, CLDN5, POLDIP3, ZNF502, DDX46, SEZ6L, AP1B1, UNC5D, PICK1, SLC8A1, STXBP3, GABRB3, ATXN10, OSBPL6, CLNK, RALYL, SAMD11, CCDC134, UQCC5, CABIN1, RORA, TRPC1, PIM3, FGF12, ARAP1

Column: mmc2.xlsx-NK-HLA-F
Caption: See also **Table S1**  Table S1. Severe-COVID-19-associated genes identified by RefMap, related to Figure 2
Genes (227): SNX1, XYLT1, PRKDC, L3MBTL4, MED13L, SMYD2, CBL, ATP6V0B, PAG1, CCDC12, ACYP2, DOCK5, TBC1D5, ROCK2, SECISBP2L, SRPK2, ITGA5, TRIOBP, DERL1, MCOLN2, NSMCE2, MYH9, SUN2, PITPNB, ARSG, VMP1, MSL1, CENPC, MICAL3, KRAS, EWSR1, TGOLN2, SLC25A17, ISG20, RREB1, DDX46, CYTH1, CMSS1, FBXO28, DGCR2, ARHGAP26, TANGO2, PPA2, MACF1, SLC20A2, SMAP2, PXK, LPP, FRMD4B, PI4KA, TCERG1, XBP1, RANGAP1, SGCD, CHD7, KATNBL1, GGA1, ARHGEF3, ZNF638, IL17RA, PGS1, SLC25A25, CTSB, PACSIN2, ERGIC1, APBA2, RAB6A, USP36, DIAPH1, ADAM10, IGF1R, ZFAT, CLPTM1L, NCOA2, FYCO1, BCR, SIRAL2, HTT, CDC14A, LIMK2, PIGL, NF2, ARHGAP27, BBX, HNRNPK, PRPF40A, TNRC6B, PRRC2B, SPIDR, CHD3, USP37, ZNF277, PPARA, MAPK1, SGSM1, PPP4R2, TNFRSF1B, ATP13A3, CHST11, MRTFA, GRAP2, CRBN, PCMTD1, LPGAT1, KIAA1671, KLF13, DDX17, PPIL2, LARP1, EPSTI1, ARAP1, IVD, JADE1, SIL1, NOTCH1, ZBED4, BNIP2, ZDHHC3, LARS1, PPP2R2B, SLCO3A1, MSRA, DGKD, PTBP2, PTK2B, DDX42, RUNX1, CAMKMT, AGO2, ATG16L2, MYBL1, RBM6, FCHSD2, SLC35F5, AKAP13, ATR, CERK, CBX7, ATXN10, KLRD1, TPST2, FRY, PCCA, GLG1, PATL2, TMEM184B, TCF20, ATF1, SLFN5, XRN1, RAC2, CTNNA1, CAPZB, EFNA5, IKBKB, SLA, PRR5, CYTH4, ATP2B4, TUBGCP6, MTMR3, TBC1D22A, HLA-A, LMF2, TRAPPC11, DENND3, TRIO, PPP6R2, PRKCA, BCL2L13, RPS6KA1, HIVEP3, NAMPT, DDB2, AGL, TAB1, KLHL22, RPS27L, MTSS1, FDFT1, GRAMD4, TBC1D2B, RNF19A, ARHGAP15, ANKRD11, PHLPP1, RHOA, SLC15A4, TRIM37, SBF1, APOBEC3G, SFI1, ZFR, STAU2, RNF130, IKZF2, SH2B3, ATP8B2, MED15, PIK3R5, UBE2L3, EP300, PIK3IP1, BRD1, SREBF2, HDAC7, CLEC2D, PLXND1, FNDC3A, IL6ST, CABIN1, HMGXB3, ZBTB20, FNDC3B, KDM3B, ARHGAP10, FKBP5, CMTM7, SNX13, MEF2C, TRABD, RSRC1, IL16, ATAD2, HIRA, KIAA0930, HDAC4

Column: mmc2.xlsx-pericyte-ZFR
Caption: See also **Table S1**  Table S1. Severe-COVID-19-associated genes identified by RefMap, related to Figure 2
Genes (272): COMT, ARL15, CDH6, MTSS1, ACYP2, CEP63, FBXO28, CTSB, NBN, WWC1, UNC5D, EIF4ENIF1, DGCR8, ARHGAP42, ADAM9, TNFAIP8, ANXA4, TXNRD2, TRIM37, FKBP5, SH3RF3, GRN, TRPC1, PI4KA, PARVA, SORBS3, ADAMTS17, FOXP1, SMTN, MAPK6, MRTFA, IFNGR2, PRKDC, RAI14, DDX46, RB1CC1, DYRK2, EIF3D, LIMK2, CDC27, PLEKHA2, CBL, NCALD, MAGI1, AKAP13, RBM33, NOL10, SPON1, FHIP2B, ARAP1, HDAC4, PRKCE, GLG1, MTMR3, SREBF2, RASSF3, DOCK5, CROCC, RORA, KCNQ4, IGF1R, HTT, ZBED4, PLXNB1, CDC14A, MORF4L1, IKZF4, AGBL1, CAPZB, PIM3, NEURL1B, STARD9, LARS1, KDM3B, TUBGCP6, SMAD3, TCERG1, BBX, UBXN4, SLIT3, RHOA, HIGD1B, RNF19A, RNPEP, ERGIC1, NCOA2, CYTH1, CHP1, AOPEP, PLCL2, MYH9, KLHL22, PDLIM3, CERS6, PITPNB, ARHGAP26, GALNT10, SIL1, AGO2, NRP2, TACC1, HDAC7, HLA-A, SKAP1, CHST11, PTPRG, RAB31, CHD2, ADCY3, B2M, MAML1, NRG1, SNX13, SPIDR, RSRC1, XRN1, KLF13, FARP1, DMXL2, LMF2, CSNK1E, GGA1, ZNF292, OBSL1, CLTCL1, MED15, SLC25A26, PARVB, NISCH, SMAP2, VAPA, FDFT1, LYRM4, OSBPL6, CTNNA1, OTUD7A, ATR, RNF145, CSPG4, FGFR1, SHANK3, MLPH, PACSIN2, VGLL4, PICALM, MSRA, ARFGAP3, WNT3A, ARHGEF3, LPAR1, EP300, ZNF638, ADCY5, RBPMS, SLCO3A1, POLDIP3, ATXN10, LRIG1, RNF130, AP1B1, TPM2, GLIS3, TNRC6B, NT5DC2, ZNRF3, MYO1B, TBC1D10A, ARHGAP15, STK3, TTC28, ZHX2, PPM1B, TRPC4, TNFRSF1B, HIVEP3, SERF2, KLHDC10, CERK, CABIN1, PTP4A3, DDB2, ROCK2, TMEM106C, ATXN7L1, ABI3BP, AUTS2, CPQ, PPARA, SLC20A2, RERE, EBF2, PRPF40A, TMEM184B, ZNF280D, EWSR1, EFTUD2, PPM1F, PLXND1, GNPAT, SFI1, ATP13A3, JOSD1, ARHGAP10, CFDP1, ERC1, MYO1E, TLE4, EBF1, CACNA1C, NSMAF, MCAM, ATXN2, TBC1D2B, NSMCE2, PAG1, CNOT6, EXT1, CCDC91, TRIO, MSL1, PDE4D, SLC15A4, PPP6R2, ASAP1, SDC2, CTSH, SLC6A9, TCF12, DDX17, OBSCN, USP36, TRAPPC9, FNDC3A, SIRAL2, ETV1, PTH1R, CCDC12, ANGPT1, ELMO1, AHDC1, VCAN, PIGL, ANKRD46, PTBP2, DGKD, TBC1D22A, NCOR2, ITSN1, SNX1, IQSEC1, PTK2, ZNF516, KLHL29, SLC12A7, CHD7, VAV2, ZBTB20, FRY, STAB1, ANKRD44, PDLIM7, BID, RBM6, CBX6, ITPR2, PIK3R1, DIAPH1, NAMPT, ZCCHC2, CTDSPL, LIMA1, ATP2B4

Column: mmc2.xlsx-T-XRCC6
Caption: See also **Table S1**  Table S1. Severe-COVID-19-associated genes identified by RefMap, related to Figure 2
Genes (247): ASXL2, BRD1, SFI1, SIL1, PPP2R2B, ERGIC1, MSRA, LIMK2, ATP8B2, ROCK2, CAPZB, DOCK8, SLCO3A1, ATG16L1, ABHD2, APBA2, FRS2, CD96, TRIM37, PARP8, HDAC4, CYTH4, SUN2, SNX1, EP300, CFDP1, ZBTB20, YPEL2, KLHL22, PPP4R2, TPST2, PLCL2, LARS1, CDC14A, DDX46, MSL1, BTBD1, INPP4B, TBC1D31, DGKD, XRN1, IL17RA, ARSG, AGO2, BBX, IKBKB, CABIN1, AGFG1, ATXN10, BCR, RAB6A, STAU2, ARHGAP10, CMTM7, YWHAZ, CD28, IPCEF1, TRABD, MTSS1, UBE2L3, TLE4, PGS1, HNRNPA2B1, ARAP1, PSMD1, ST6GAL1, ATP13A3, FBXO28, CDC27, ZNF638, RBM33, ZFR, MTMR3, RUNX1, DOCK3, NSMCE2, CLIP1, DIP2B, DDB2, CCDC12, CHD3, MED13L, LPP, MAP2K1, MRTFA, PIK3R5, ST8SIA1, NOL10, SMAP2, DOCK5, CTNNA1, FDFT1, RNF19A, TOM1, FCHSD2, AOPEP, HDAC7, THEM4, TOX, TMOD3, KATNAL1, TCERG1, TRIO, SLFN5, HTT, CBL, DDX17, SRPK2, HLA-F, CBX7, CCND2, CASC3, STK17B, XPNPEP3, ANKRD11, CTSB, ARHGAP25, VWA8, LPGAT1, ATP2B4, TNFAIP8, ZC3H3, PRKCA, PCMTD1, CCDC18, PITPNB, PLEKHA2, MCOLN2, ATR, LYST, CSGALNACT1, MED15, XYLT1, RHOH, ANAPC1, PACSIN2, PARVG, SH2B3, FOXO3, RSRC1, AEBP2, TNRC6B, RNF130, IBTK, EWSR1, CLEC2D, SPIDR, MICAL3, PPP6R2, PRPF40A, RBM6, TNFRSF1B, PRKDC, AKAP13, PTBP2, VDAC3, ATAD2, EXT1, RAC2, FRMD4B, SNED1, CYTH1, MYH9, PPARA, FYCO1, PRRC2B, FNDC3A, FHIP2B, ST3GAL5, PPM1B, ACYP2, PDE7A, SETDB2, PISD, KATNBL1, PCCA, MICAL2, RALGDS, MAPK1, TRAPPC11, DYRK2, PPIL2, PI4KA, DDX60L, ADAMTS17, ATG16L2, CENPC, ISG20, TBC1D2B, LMF2, DGCR2, RALGPS1, FBRSL1, DDX42, CERK, PATL2, PIK3IP1, GSK3B, TCF20, RARS2, SECISBP2L, USP36, OPA1, EPSTI1, KDM3B, SYNJ2, ZBED4, MYBL1, ATXN7L1, PIGL, GRAP2, RNF166, SLC25A17, CBLB, PTK2B, GLG1, DIAPH1, JARID2, SNX13, TBC1D22A, VGLL4, MAPK6, TGOLN2, PIK3CB, ZCCHC2, PRKCE, TBC1D5, PCED1B, RNF145, KLF13, HLA-A, NDUFS4, SREBF2, CRTC3, NAMPT, ARHGEF3, PAG1, USP37, FKBP5, PIK3R1, STK39, USP20, FOXJ3, PARVB, NCOA2, UBXN4, KLRD1

Column: mmc7.xlsx-M62-CAMK1
Caption: using the Leiden algorithm (Traag et al., 2019). This process yielded 1,681 different modules (**Table S6**)  Table S6. Modules detected by the Leiden algorithm and modules significantly enriched with RefMap COVID-19 genes, related to Figure 5
Genes (366): GJB3, CACNA1S, RIMBP2, LRRC8A, S100G, DRC10, ATP2A3, SCN9A, AKAP19, VSNL1, CDIN1, SCARF2, AKAP7, KCNAB1, ATP2B2, TMEM150A, CACNG6, RYR1, PRKG1, TRPV1, CALHM1, KCNS1, DAPK3, CHRNA10, TRPM3, KCNH5, ZNF32, KCND2, ZBTB46, KCNE1, CACNA1I, TCAF1, UHMK1, CBARP, TRPV6, FCRL6, FLOT1, FKBP1B, CLCN2, CALM1, CALML3, ZNF91, CAMK1G, KCNMB3, ATP2A2, ANK2, KCNMA1, KCNN3, KCNAB3, KCNH1, CACNA2D4, CACNA1H, SCN5A, KCNA7, SRI, ORAI3, SLC8A3, KCNMB2, HPCA, KCNA1, DPP10, KCNK9, CALML4, FGF12, KCNQ1, CATSPER3, NUDT6, TRPC1, KCNA6, CACNB4, KCNS2, RNF24, KCNA4, KCNG2, KCNK15, TTF2, TRPM4, HHLA1, KCTD5, PKD1L3, MARCKS, ADAM11, MRGPRD, KCNT1, SCN4A, TSPAN8, GUCY1A1, GRID1, AKAP12, KCNG3, PHKG1, DPPA2, SLC38A3, SLC66A3, SMIM3, ZG16, CACNA1D, KCNK6, RANGRF, SCNM1, TLX2, SCN10A, ASPH, SPMIP7, C16orf95, CACNG7, CACNA1G, SLC8B1, STK33, KCNC3, SETDB2, CALML5, CKMT1B, TRPV2, CACNG3, CACNB2, SCN2A, TRPV3, CACNG8, RNPEP, KCNG1, KCNH2, HCN4, DRC9, PIRT, KCNIP2, CLRN2, LRRC52, KCNH7, PRDM11, KCNK2, SCN8A, CACNA1C, KCNB2, TRPC5, TRPM8, CLRN3, SCN2B, IRAG1, TMEM263, IRX5, CACNG4, SBSN, PAM, CNTN1, PLEKHG4, AMIGO1, OTOL1, RYR3, RYR2, KCNA3, KCNN2, SIGMAR1, KCNG4, ZDHHC21, TRPC3, TRAM2, CALM2, KCNV2, NAALADL1, CAMKK2, ORAI2, SLC12A3, CABP4, KCNJ18, SLC8A2, ISOC2, PANX1, TRPV4, KCNJ13, SCN3B, CAV2, KCNQ5, GLDN, FGFRL1, GGTLC1, KCNK3, CAPN10, GJA4, GLOD4, KCNC2, SNTA1, DRC8, TRPA1, LGI4, KCNU1, KCNH8, ATP1A2, CACNG2, CACNG1, NIPSNAP1, KCNE4, CACNA1F, AQP2, ZCCHC14, KCNMB1, PLN, AKAP1, PRDM12, KCNK5, CAMKK1, IGSF11, CATSPERZ, KCNJ14, ABCC9, KCNIP4, ARL14EPL, TRIM7, AKAP5, MYRFL, DAPK2, KCNE5, TPRA1, KCNN1, SLC35F3, STIM1, TRPV5, CAV3, EFHC1, LGI1, CACNA1A, SLC8A1, NAV1, SAMD11, KCNIP1, SYT5, JPH1, PPP1R3A, TRPC6, RBM6, KCNK10, KCND3, CACNA2D3, ABCC8, CLCN1, SCN1A, IGLON5, ANO10, PHF11, C2orf68, KCNV1, HAPLN2, SPEG, ENTPD7, JPH2, KCNA2, EEF2K, ATP2B3, KCNK4, KATNAL2, CATSPER4, KCNC1, KCNS3, KCNQ2, FRA10AC1, CACNA1E, PHKG2, CACNA1B, JSRP1, KCNQ4, PRR22, PNMA2, CATSPERD, OLFM1, PHLDA2, GJC3, CAMK4, KCNJ11, ANKRD52, PRKG2, SLN, SCN1B, KCNC4, STAC3, STIM2, FGF14, KCNB1, PRDM5, CDH23, LRRC26, LRRFIP2, NRCAM, DESI2, NRGN, DPP6, KCTD2, MYLK2, PPM1F, CABP1, FAM167B, AKAP6, KCNA5, GUCY1B1, TRPC7, PHKA2, C1orf146, KCNH4, KCNE2, GUCY1A2, SCN4B, CACNA2D1, KCTD17, RNF122, PHKB, AKAP11, KCNH6, KCNIP3, TRDN, DAPK1, PLEKHA6, CATSPER1, CAMK2N2, ENKUR, PHKA1, SCN3A, GJB2, KCNMB4, CACNB1, CATSPER2, SLC9B1, DRC11, KCNH3, KCNA10, CDC123, TENT5B, CAMK1D, MPPED1, NCS1, LGI2, CATSPERG, CALML6, CCDC60, ATXN10, ZNF843, SARAF, CATSPERB, OC90, ADAM22, KCNF1, OTOP1, KCND1, CSN3, CACNG5, SLC35G1, PCDH19, APELA, IHO1, ATP2B4, CALM3, KCNE3, TENM4, TC2N, ADAM33, ZNF804A, ADGRG6, SLC67A1, NOS1AP, SCN11A, CATSPERE, KCNJ8, NFASC, INAFM1, TRPC4, KCNQ3, CDKAL1, ATP2B1

Column: mmc7.xlsx-M148-COL7A1
Genes (360): PLOD3, CHPF, MMP19, GPC4, FBN1, SEMG1, DSEL, TMEM38B, ADAMTS13, HS3ST5, LHFPL5, BMP1, LOXL3, MMP15, B4GALNT4, SPARC, EFEMP1, LAMC3, FGFBP1, HAPLN1, PSG5, TNN, ADAMTS9, COLQ, HS3ST6, CTSL, ZNF644, LAMA5, OPTC, ANXA6, SPOCK2, ADAMTS8, PSG11, COL2A1, LRP1, NPNT, ITGB1BP1, COL12A1, TIMP4, GPC3, DSE, LAMA4, TLN2, HS3ST4, RALGPS2, ADAMTS20, MMP20, COL1A1, PLS1, HS3ST3B1, F12, PTN, TMEM91, CCN4, MID2, EXT2, ITGB7, ADAM15, CHSY3, POFUT2, B3GAT1, HS6ST1, AGRN, XYLT1, ADAMTS3, HPSE2, COL4A1, FBN3, HS6ST2, LAMA2, B3GAT3, SEMA5B, SOX6, MFAP2, HS6ST3, ADAMTS18, THSD1, FBLN1, PSG7, MFAP5, NDST1, CHST12, PRRT1, ITGAD, CHST11, ADAMTSL2, LECT2, TMUB2, DCN, HS3ST2, CXADR, COL6A2, NT5DC3, CHST13, ZNF469, CHST2, UGT3A1, KRTAP4-12, EFEMP2, CHST10, MEGF8, TMEM233, COL4A6, COL4A2, AMMECR1, PRSS12, EDIL3, TMX2, COL24A1, ADAMTS16, ADAMTSL1, LOX, ABCC6, HS2ST1, CNMD, MMP13, ITGB8, MMP10, ADAMTS5, ITGB6, ADAMTS7, NTN4, VTN, LAMA3, C1QTNF9, POSTN, SDC4, FBLN5, ADAMTS12, LACRT, EMILIN1, THBS2, TMX1, CHRNB1, FKBP10, COL6A3, UXS1, B3GAT2, SLC41A3, C1QTNF4, CHAD, PSG6, SERPINH1, FBN2, ITGB5, ITGA8, THSD7B, CHST15, LOXL1, FKBP11, COL21A1, TRARG1, IL34, MFAP4, SLC4A11, ADAMTS17, GLCE, TNR, TMEM179, MMP1, ITGA5, EXT1, COL22A1, COL27A1, CNNM4, COL9A2, NOMO2, SULF2, THBS4, ODAM, SPON1, HS3ST1, SULF1, P3H2, GPC5, CHRND, CHPF2, CHST14, FBLN2, NID2, COL4A4, P3H1, MTTP, ANKRD46, IFITM5, EMID1, APOC2, CRTAP, LRP8, TNXB, COL16A1, CNNM3, ADAMTS2, GTF2IRD1, ITGA10, COLGALT1, MSR1, ITGA7, SYNDIG1L, XYLT2, NDST2, CHL1, EXTL3, APOA4, PRR13, LAMB3, ANXA13, FURIN, NISCH, MATN1, JAML, BGN, COL13A1, GPC2, ITGA11, B3GLCT, HSPG2, P3H3, IGSF8, CNNM1, TNMD, FAM20B, LRP10, COLGALT2, COL20A1, GPC1, CSGALNACT1, COL1A2, COL11A1, COL5A3, ITGA9, COL5A2, COL5A1, LAMB4, TCF15, LRP4, CSPG5, LRP12, PSG8, UST, EXTL1, MMP14, NDST4, COL8A2, SDC3, ADAM12, COL6A1, PCOLCE2, COL15A1, COL23A1, EXTL2, TSPAN19, CHST3, GPC6, VRTN, TGFBI, CSGALNACT2, LOXL4, COL10A1, ITGA2, MDK, TPSAB1, MMP3, MMP12, ADAMTS4, PCDH15, BCAN, ADAM28, ITGA3, COL28A1, FNDC3A, MKX, CHST7, COL11A2, MFAP3, PSG9, ADAMTSL4, TLL2, THSD4, CPA3, ADAMTSL5, LUM, TIMP3, B4GALT7, MMP7, NCAN, CSPG4, P4HA2, ADAMTS6, ADAMTS15, MMP16, NOMO3, COL4A3, ADAMTS14, COL3A1, PROX2, PSG2, ADAMTS19, CHSY1, COL26A1, ADAMTS1, LOXL2, COL14A1, TLL1, COL9A1, THSD7A, WHR1, VCAN, COL25A1, GDF5, PSG3, CSMD3, LOXHD1, COL8A1, SPON2, COL19A1, COL4A5, PPIB, ILDR2, PCOLCE, PSG4, ZNF674, TNS4, SDC1, ELN, SERPINF1, TRPS1, SLC6A20, PLOD2, SBSPON, COMP, B4GALNT3, MIA2, ASPN, PTPRZ1, COL18A1, P4HA3, NDST3, ADAMTSL3, SP2, PLOD1, PGGHG, ADAMTS10, HS3ST3A1, NUDT16L1, C11orf21, COL6A5, HDGF, PSG1, THBS3, COL6A6, CD151, IBSP, SEMA5A, P4HA1, DDR2, B3GALT6, TTBK1, NID1, DOK7

Column: mmc7.xlsx-M546-PTPN14
Genes (89): SHISAL1, WBP1, WWC2, TEF, MOB3B, PRR23A, CAMTA1, PNMA5, LINGO2, IQCJ, MOAP1, TEAD3, STK38, PNMA1, MOB3C, WBP2, HDHD3, RTL5, ENDOG, TEAD2, MOB3A, VGLL3, PRRG2, DDN, WWC1, FRYL, NDRG2, MOB1A, RASSF4, TTC9C, LATS1, RTL4, CCN2, VOPP1, SMCO2, SCHIP1, MIDN, SHISAL2A, MST1, WWTR1, RTL8B, NDRG3, RASSF2, STK4, RASSF3, VGLL4, KASH5, YAP1, RASSF10, CTXN3, LRRC19, AMOTL2, AMOT, ITLN2, RASSF7, MOB2, LATS2, PNMA8A, MOB1B, RASSF1, RTL9, TEAD4, RTL8C, CCN1, CCDC9B, FRMD1, WWC3, RASSF6, RASSF5, FRMD6, STK3, AMOTL1, SAV1, MBP, STK38L, VGLL1, MSN, VGLL2, RASSF8, SHISAL2B, PNMA3, CYYR1, ZNF251, PLS3, TEAD1, RTL3, TCF7L1, FRY, NF2

Column: mmc7.xlsx-M750-ATP2A1
Genes (280): MYLK, DTNA, MYH7, TNNI3, PHACTR2, MAGEE1, CNPY2, AFAP1L1, SAFB2, BTN3A2, ANXA8, MYL9, ITGB1BP2, POPDC2, MYH10, CNN3, PARVA, LAX1, CAVIN4, SCAI, FLNB, MYL3, POTEE, ZBTB6, MRTFB, MYOM1, CASQ2, MYBPH, FLII, LMOD2, DAG1, KLHL14, KLHL28, CORO1C, INKA1, MYOM3, CASQ1, MYOZ3, MYL11, TNNC1, CAP2, TNNC2, CAPN12, TNNT1, MYH3, KLHL27, ATCAY, TMOD4, TSPEAR, MMD2, PARVB, RCAN3, MYL12A, MYLK4, MYH11, SRL, PPP1R21, MYO10, LAYN, MYL7, MYOZ2, RNPEPL1, CCDC178, WDR1, MYOT, CENATAC, SMTN, RTTN, COLEC12, CORO6, RCSD1, CMYA5, RSU1, NUB1, TNNT3, MYBPC3, DTNB, SGCA, TMOD1, FLNC, CFL2, OTOGL, TENM1, NEFM, NEBL, LASP1, ANKRD2, TOR1AIP2, MYH6, FRMPD4, SPMIP6, CAPNS2, MYL10, TRIM52, LURAP1, OXNAD1, DSTN, MB, UTRN, FBXO28, MYOM2, PAK5, CAST, PDLIM1, KY, ADD2, TPM2, CKM, PLPP7, SSPN, SGCD, FBXO34, PCNX1, DES, MTSS1, BTN3A3, XIRP1, FSD2, ABCC1, CAPN6, MYO1B, MYH9, KLHDC7A, TRIML2, NECTIN4, TTN, TPM1, MLIP, KLHL31, MAL, FABP3, DYSF, CXCL17, RAPSN, MYL6, HSPB7, SSH3, LMOD3, SGCZ, MYL6B, COBL, TMOD3, TNNI2, TWF2, SMYD1, ADGB, CAPN14, MYOZ1, CSRP1, SLC25A16, CAPN11, MYH7B, TPM3, SPEF1, RAPH1, NEB, PBLD, SSH2, PIEZO2, CTNNAL1, GIT2, MYL1, TAGLN, ACTL7A, RBM20, NTMT1, TSBP1, ZBTB26, ACTBL2, CAPN13, RBM18, SUSD6, MYL5, TWF1, DLG5, SGCG, PDLIM3, CORO2A, TNS1, KLHL34, SORBS1, LSP1, MYBPC2, DNASE1, LDB3, NPPB, FAM241A, NRAP, TCAP, MYH1, MLC1, MYH15, ANKRD23, MYH2, POTEJ, FHL1, ANXA8L1, CNN1, TPRN, DELE1, SYNC, SNTB2, FBLIM1, VIM, CALD1, GPRASP1, SSH1, NAP1L5, PPP1R12C, TNNI3K, MYBPC1, CORO1B, PARVG, NEURL3, FLOT2, ANXA9, PHLDB2, TMEM203, SVIL, GUCD1, TMOD2, HMX2, FERMT2, NEXN, CGNL1, LRRC2, DMD, KLHL40, ACTG2, ACTC1, LMOD1, PDLIM7, RNF167, GMFB, SNTB1, SORBS3, HSPB8, SCIN, ACTN3, MYL12B, SGCE, PHACTR1, TNNI1, CAPN15, TPM4, TOR2A, MYH4, SGCB, CSRP3, SYNPO2L, CAPN2, MYL2, RBM24, MYL4, TMEM245, ANXA4, CAPN3, MYPN, SNTG2, CCDC102B, ANKRD1, HMX1, MYH8, LIMS1, TNNT2, POTEI, MYLK3, NAV2, TMEM38A, SMPX, ACTL7B, KRTCAP3, UNC45B, MYORG, MYH13, CELF3, ACTA1, NWD2, ANXA10, CEND1

Column: mmc7.xlsx-M1164-MTCL1
Genes (393): ABR, HYDIN, ROBO3, FXYD5, ARHGAP25, PKN3, NCF4, CCDC85B, EVL, CDK5R2, MYO9A, DSCAM, WASF1, ARHGDIA, SH3PXD2A, SEMA3B, C22orf15, ARHGEF10L, GMIP, ARHGAP39, RASGRF2, NTN1, SEMA7A, PPP1R12B, SEMA4D, STARD6, LRCH4, DNMBP, CARMIL1, SRGAP2C, ARHGAP42, RTKN, ARAP1, SEMA6D, NEXMIF, TNS2, RALGDS, DNAJC24, ASAP2, STARD8, PSTPIP1, TSPAN5, TSPAN3, ROBO4, ANKDD1A, WIPF1, PFN3, ARHGAP15, EPB41L4B, ARHGAP12, KRTAP1-1, MAPK4, CRMP1, FMNL2, ARHGEF18, LRRC75B, PARD6B, SEMA4A, CORO1A, ARHGAP26, ARHGEF37, RNF145, RND2, FARP2, ARHGEF17, GSTCD, STARD5, ARHGEF4, PKHD1, GMFG, NCKAP1, OMG, SH2B2, ARHGAP11B, FGD4, LIMK2, EPHA3, NYAP2, ARHGEF40, PFN4, RHBDL2, PTP4A3, SEMA3G, PLEK, MYO1A, ARFIP1, SOS2, PALD1, WHAMM, FGD2, NOXA1, ARHGEF3, ARHGEF6, RHOF, ARHGDIB, DEF6, AMER3, DEPDC7, ELMO1, SEMA4F, FGD1, LMTK1, RND1, TPST1, DPYSL3, ARHGAP6, CDC42BPB, NCKAP1L, EPHB3, IQGAP2, DAAM1, EPHA7, AMZ1, CLN8, SEMA6B, PDLIM4, ARAP3, SLIT2, DIAPH3, DLC1, QTMAN, ARHGEF35, PREX1, PLXNA1, RHOB, ARPC5L, MCF2L, NEDD9, AMER2, MCF2, SRGAP3, NBPF12, ABLIM2, CCDC51, SRGAP1, EPHA4, LIMK1, CHRNA3, ARHGDIG, PFN2, ARHGAP30, SEMA4G, ARHGAP27, RTN4R, ARHGAP5, WAS, SEMA3C, ARHGAP28, PLEKHG2, LRCH2, CDC42BPA, ARHGAP18, MAG, CCDC85A, BAIAP2, EPS8, TRAK2, ABLIM1, ARHGEF33, NOX3, ARHGEF10, EPHA10, ARHGAP31, LRCH3, NBPF1, HHIP, EPHB6, ARHGEF2, RUFY2, RALBP1, BRWD3, SLIT1, RHOH, ARHGEF39, RHOV, DOCK5, TAGAP, PIR, FMN1, MYO9B, NCKIPSD, PLXDC1, SEMA6A, CDC42SE2, ARHGAP32, MAP3K9, DOCK9, RHOBTB2, DOCK11, DOCK7, SLIT3, MEMO1, C2CD2, ARHGEF38, RHOU, ANKS1A, ARHGEF1, RHPN2, ARHGAP17, BCAR3, PLXNC1, DOCK3, LRRC9, ZIC4, NHSL3, ERRFI1, ACTR3B, EPHA8, PGGT1B, GAS7, ZNF805, ARHGEF28, NOXO1, NPEPPS, CLEC4M, ABI2, ARPC1B, OPHN1, CDC42EP5, RALB, FES, ARHGAP29, DOCK6, RAP2A, GTF2I, FAM13B, ARHGAP22, RHOT2, WASF3, RHOBTB1, PAK6, CHN2, RIN1, PRRC1, ARHGEF11, NET1, DAAM2, ZNF768, DPYSL4, SLC5A7, SEMA3D, ARHGEF16, DPYSL5, ARHGAP21, ARHGAP4, FMNL3, ZBTB37, PLEKHG5, LINGO1, DOCK8, AKAP13, SHB, CCDC85C, ARHGAP23, CIT, TXK, WIPF2, CCM2, ZNF24, MADCAM1, ADGRF5, MRTFA, SH2D2A, EFNA5, ARHGAP10, ELMO3, AVIL, CHN1, KLHDC9, ABI3, HCLS1, ELMO2, PLXNB3, OBSCN, ARHGAP36, FAM13A, ARHGAP19, RND3, SEMA3F, ROBO2, RHOD, C14orf180, NGEF, ARHGAP44, PLEKHG6, STARD13, RAP1GDS1, EFHC2, SYDE2, CDC42EP2, ARHGEF12, DEPDC1B, SEMA6C, DUSP28, EPHA6, UNC5A, DNER, MUSK, ABI3BP, ACKR1, BNIP2, RHOG, DOCK10, PARD3B, PKN2, GMEB1, ARHGAP24, NRP2, SEMA3A, WIPF3, RHOQ, TMCC1, NHSL1, ARHGAP20, RHPN1, DCC, SRGAP2, ARFIP2, EPHA5, BAIAP2L1, NOX1, RHOT1, CABLES2, MYO1E, PLXNA3, RASIP1, PLXNB2, RUFY4, DAPP1, PLXNA4, PARD6G, TAX1BP3, ARHGEF19, ARHGAP33, ARAP2, FMNL1, BRK1, RHOJ, SYDE1, C1QL1, POU6F2, ABLIM3, ARHGAP35, GPRIN2, ENAH, TNK2, ARHGEF9, LMBRD2, C10orf90, KIAA1549L, RIPOR2, DIAPH1, ABL2, DHRS2, DIAPH2, ARHGAP9, ARHGEF26, CDC42EP3, GRIPAP1, EPHA1, RASGEF1B, SPATA13, PLXNB1, SEMA4C, PFN1, ADPRHL1, ABRA, PLXNA2, MLF2, TNS3, NRP1, ROPN1, ARHGAP40, SEMA4B, ADGRB3, ARHGEF15, IQGAP3, INF2, MAP4K2, PPP1R14A, MAP3K4, ACTRT3, TIAM2, PRAP1, FARP1, SH3TC2, ARPC4-TTLL3, TGFB1I1, JCAD, PREX2, FGD3, ARHGAP1, EFNA2

Column: mmc7.xlsx-M1540-GBP5
Genes (222): FCHSD2, PDCD1, CIITA, KLRC4, TRIM26, PARP3, PHACTR4, LGMN, IFITM1, TRIM34, HLA-B, GPR135, CLEC2A, PCDH7, LILRB5, KLRC1, TRIM46, TRAT1, BRD10, RFXANK, FCRL1, IRF5, TRIM68, NCR2, MRC2, GZMK, SPART, KIR3DL2, HLA-F, LILRB3, BATF3, TRIM6-TRIM34, TRIM22, MX2, NLRC3, SPIB, KLRK1, IRF2BP1, GLIS2, TRIM35, IFIT1, RFX1, RSAD2, CD8B, IRF9, IFIT3, RFX5, LILRA6, KLRF2, GYPA, SMPDL3A, LGALS3BP, NCAM2, TMLHE, ICAM3, PTPN22, IFI35, BTLA, TRIM44, MAP4K1, GBP6, ST8SIA4, IRF2BPL, HLA-E, PARP12, IFITM2, PRAM1, HLA-C, MX1, CMPK2, OASL, CTSF, CD160, SLC12A8, KLRC3, MID1, SP110, FCGR1A, BTNL2, KIR2DL4, IFI30, TRIM62, TRIM3, MT1G, MT1H, SAMD9, TRIM29, CD58, TRIM6, SLA2, SLAMF7, KIR3DL3, TRIM45, STAC, GJB5, CTSO, TBX22, MARCHF8, CTSE, XAF1, TRIM17, SLAMF6, PRF1, KIR2DL1, TRIM5, ISG20, HLA-DMA, HLA-DOB, GBP4, IRF2BP2, LILRB1, RNASEL, IFI6, LAG3, PCDH17, TAPBP, MT1E, IRF2, PLSCR1, PDIA3, LRRC8E, HEPACAM2, IRF8, TAPBPL, PRR3, RGS1, TRIM31, HLA-DMB, LILRA4, GBP1, CD244, HLA-G, EPSTI1, TRIM10, TAP1, ST8SIA3, NCR3LG1, MARCHF1, NKG7, OAS2, IFITM3, MICA, GNLY, TRIM2, PAG1, CLEC2D, BRINP1, TRIM38, CTSB, SH3BP2, MR1, NLRC5, MT2A, ADAR, KLRC2, PCDHGA11, UBTD1, HLA-A, CD96, CATSPERH, LILRB4, SLC39A10, C12orf57, PCDH20, CD207, MT1X, SAMHD1, TRIM14, TRIM67, GBP7, TMEM222, CD226, OAS3, FBXO8, IP6K2, MT1F, RFXAP, IFIT2, KIR3DL1, NCR3, NAB1, STAU2, LACTB2, HLA-DOA, CTSK, IFIT5, GBP3, RNF39, CD8A, SP100, GYPC, C6orf15, LILRA5, GBP2, LILRA1, IFNA5, KLRB1, CST9, IFIT1B, ICAM2, KLRD1, PCDH12, TRIM8, FCGR2B, RIPK4, CD84, OAS1, ZXDC, LY9, IRF6, LILRA2, KIR2DL3, NCR1, GRHL3, TRIM48, PARP9, ZXDA, PARP10, NAB2, PARP16, PARP15, CTSV
